Paper: PMC12504664
Source: Rummagene, which extracts columns of genes from supplementary tables. Genes are given as human symbols even where the study used another organism, and not in the table's order.

Column: 42003_2025_8727_MOESM3_ESM.xlsx-Hallmark_Curated_Gene-Curated_List_of_Hallmark_Genes_for_all_10_hallmarks
Genes (29): ARHGEF1, BRCA1, CCR3, CSF3, CXCL8, CXCR2, EGFR, EPHA2, FES, HGF, HIF1A, IL10, IL1A, IL1B, IL6, ITGA5, MAP2K1, MMP1, PIK3CA, PIK3CD, PLAUR, PRKCA, PRKCG, RAC1, SPHK1, TERT, TGFB1, TGFBR1, TNF

Column: 42003_2025_8727_MOESM3_ESM.xlsx-Hallmark_Curated_Gene-Unnamed_1
Genes (29): CARD11, CASP8, FCGR1A, FCGR2A, FCGR2B, FCGR3A, FCGR3B, GNAI2, GNAI3, GNB1, IL6, ITGAM, ITGB2, LY96, MAP2K1, MAPK14, MYD88, PIK3CA, PLAU, PLCB2, PLCB3, PRKCG, PRKCQ, SYK, TLR2, TNF, TNFAIP3, TNFSF13B, TPI1

Column: 42003_2025_8727_MOESM3_ESM.xlsx-Hallmark_Curated_Gene-Unnamed_2
Genes (95): APAF1, APLF, BARD1, BAX, BID, BLM, BRCA1, BRCA2, BRIP1, CASP3, CASP8, CCNB2, CDC25A, CDC25C, CDC6, CDK1, CDK2, CEP164, CHEK1, CHEK2, CLSPN, CYCS, DCLRE1C, DDB2, DMC1, DNTT, EME1, ERCC2, ERCC3, ERCC8, EXO1, FANCA, FANCB, FANCD2, FANCE, FANCG, FANCI, FANCL, FBXW7, FEN1, GADD45A, H2AX, HUS1, LIG1, MBD4, MCM5, MDC1, MRE11, MSH2, MSH5, MSH6, MUS81, MUTYH, NEIL3, PALB2, PARP1, PARP2, PCNA, PMS1, POLD1, POLD2, POLD3, POLE, POLE2, PRKDC, PTTG1, RAD51, RAD52, RAD54B, RAD54L, RAD9A, RECQL4, RFC2, RFC3, RFC4, RFC5, RNF168, RNF8, RPA1, RPA2, RPA3, RPA4, SMC1A, TDG, TERT, TIMELESS, TNFRSF10B, TOP3A, TOPBP1, UBE2T, UNG, USP1, XRCC2, XRCC3, XRCC4

Column: 42003_2025_8727_MOESM3_ESM.xlsx-Hallmark_Curated_Gene-Unnamed_3
Genes (207): ABI1, ACSL4, ACTB, ADORA3, ALK, ARHGAP26, ARHGEF1, ARRB2, BARD1, BDNF, BIRC2, BIRC5, BMP2, BRCA1, CALR, CASP3, CASP8, CAV3, CBL, CCNB1, CCND3, CCNE1, CDC25B, CDC42, CDK2, CDK4, CDK6, CHEK1, CNTF, CRKL, CRLF2, CSF2, CSF2RA, CSF3, CSF3R, CSNK1A1L, CSNK1G2, DGKA, DGKB, DGKG, DGKZ, DLG4, DNAJC25-GNG10, DOK2, EGFR, ELK1, EPOR, EREG, EZH2, FADD, FES, FGF11, FGF17, FGF18, FGF19, FGF20, FGF21, FGF23, FGF3, FGF4, FGF5, FGF6, FGF8, FOSL1, FZD10, FZD2, GAB2, GDF1, GH2, GLI1, GLI2, GNA12, GNA13, GNAI2, GNAI3, GNB1, GNB3, GNB4, GNG3, GNG5, GNGT1, GNGT2, GPC1, HBEGF, HCLS1, HDAC1, HDAC2, HHIP, HIF1A, HTR7, IFNGR1, IL10, IL10RB, IL11, IL11RA, IL12A, IL12RB1, IL13, IL1B, IL22, IL23A, IL24, IL27, IL27RA, IL2RA, IL4R, IL5, IL6, IL6R, INS, INS-IGF2, ITGB2, JAK3, KSR1, LEFTY2, LIF, LPAR4, LPAR5, LYN, MAP2K1, MAP2K3, MAP3K7, MAP3K8, MAPK12, MAPK14, MAPK7, MCL1, MOS, MPL, MYD88, NCK1, NODAL, NOTCH1, NRAS, NRG4, NSMAF, NTF4, NTRK1, OSM, PAG1, PAK1, PAK2, PIK3CA, PIK3CD, PIM1, PIP5K1A, PKN3, PLA2G1B, PLAU, PLAUR, PLCB2, PLCB3, PLCD3, PLCZ1, PLD1, PRC1, PTGS2, PTPN2, PTPRR, RAC1, RAC2, RACGAP1, RALA, RAP1B, RASA3, RASAL1, RASSF1, RASSF5, RHEB, RIN1, ROS1, RPS6KA3, RPS6KB2, S1PR4, S1PR5, SDCBP, SERPINE1, SFRP5, SH2D2A, SHC1, SHC3, SMAD1, SMAD3, SOCS1, SOCS3, SPDYA, SPHK1, SPP1, STAT2, STK4, STMN1, SYK, SYNGAP1, TGFB1, TGFBR1, TLR2, TNF, TNFRSF1A, TP53BP2, TYK2, VAV1, WNT3A, WNT7A, YWHAG, YWHAH, YWHAQ, YWHAZ

Column: 42003_2025_8727_MOESM3_ESM.xlsx-Hallmark_Curated_Gene-Unnamed_4
Genes (39): AICDA, ARRB2, BCL6, CARD11, CBL, CCL26, CD80, CD86, CXCL8, CXCR1, FCGR3A, FCGR3B, FES, FGR, FYN, GNAI2, GNB1, HCK, HCST, HIF1A, IFNGR1, IL12A, IL1B, IL6, IRF7, ITGAM, ITGB2, JAK3, LYN, MAP2K1, MAPK14, NRAS, PIK3CA, PIK3CD, PIK3CG, PLCB2, PLCB3, RAC1, SHC1

Column: 42003_2025_8727_MOESM3_ESM.xlsx-Hallmark_Curated_Gene-Unnamed_5
Genes (24): BMP2, CCNE1, CDK2, CDK4, CDK6, CDKN2D, E2F1, E2F3, E2F4, ETS2, MAP2K1, MAPK14, MSH2, NRAS, PIK3CA, PIK3CD, PIK3CG, PPARD, PRKCA, RTEL1, SMAD3, TERT, TGFB1, TNF

Column: 42003_2025_8727_MOESM3_ESM.xlsx-Hallmark_Curated_Gene-Unnamed_6
Genes (139): AGAP2, APAF1, ATG5, BAK1, BARD1, BAX, BCL10, BCL2A1, BCL6, BID, BIRC2, BIRC5, BNIP2, BRCA1, BRCA2, BTK, CAMK2A, CAMK2G, CASP1, CASP10, CASP2, CASP3, CASP5, CASP8, CBL, CCNB1, CCNE1, CD44, CDC42, CDK1, CDK2, CDK4, CFLAR, CHEK1, CHEK2, CSF2, CSF2RA, CSF3R, CXCR2, CYCS, DAPK1, DDIT3, DFFA, E2F1, E2F4, EGFR, ELK1, EREG, ESR2, FADD, FGF4, FGF8, FOXL2, FYN, GAB2, GATA1, GNAI2, GNAI3, GNB1, HBEGF, HDAC1, HGF, HIF1A, HRK, IFNGR1, IL10, IL12A, IL12RB1, IL1B, IL2RA, IL5, IL6, IL6R, ITCH, JAK3, LMNB1, LMNB2, MAP2K1, MAP2K3, MAP3K7, MAP3K8, MAP4K4, MAPK12, MAPK14, MAPK7, MAPKAP1, MCL1, MDM4, MSH2, NAIP, NFE2L2, NFKBIB, NOD1, NODAL, NOTCH1, NRAS, NSMAF, NTRK1, PAK1, PAK2, PIDD1, PIK3CA, PIM1, PLD1, PLK1, PLK3, PPARD, PRKDC, PTGS2, PYCARD, RAC1, RPS6KA3, SHC1, SHC3, SMAD3, SOCS3, SOD2, SPHK1, SYK, TERT, TGFBR1, TNF, TNFRSF10B, TNFRSF10D, TNFRSF1A, TNFRSF1B, TNFRSF25, TNFRSF6B, TNFSF18, TNFSF4, TNFSF8, TP53AIP1, TP73, TRAF7, WT1, YWHAG, YWHAH, YWHAQ, YWHAZ

Column: 42003_2025_8727_MOESM3_ESM.xlsx-Hallmark_Curated_Gene-Unnamed_7
Genes (128): ABCC1, ABI1, ARAP2, ARHGAP26, ARRB2, BAK1, BARD1, BMP2, BRCA1, CASP3, CCND3, CDC6, CDK2, CDK4, CDK6, CDKN2C, CRKL, DAPK1, DDIT4, DLG4, DNAJC25-GNG10, DOK1, E2F4, EGFR, EPHA2, EZH2, FCGR2B, FGF11, FGF17, FGF18, FGF20, FGF21, FGF3, FGF4, FGF5, FGF6, FGF8, FZD10, FZD2, GAB2, GNA15, GNAI2, GNAI3, GNB1, GNB3, GNB4, GNG3, GNG5, GNGT1, GNGT2, HDAC1, HDAC4, HGF, HMOX1, HTR7, IFNGR1, IL6, INS, INS-IGF2, KSR1, LEFTY2, MAP2K1, MAP2K3, MAP3K7, MAP3K8, MAP4K4, MAPK12, MAPK14, MAPK6, MAPK7, MCL1, MDM4, NCK1, NODAL, NOTCH1, NRAS, NSMAF, NTRK1, PAK2, PDPN, PIK3CA, PIK3CD, PIK3CG, PLA2G1B, PLAU, PTGS2, RAC1, RAC2, RALA, RAP1B, RASA3, RASAL1, RASSF1, RASSF5, RBL1, RIN1, RPS6KB2, RUNX3, SHC1, SHC3, SMAD1, SMAD3, SOCS1, SOCS3, SPRY2, STK4, STMN1, SYNGAP1, TFDP1, TGFB1, TGFBR1, TNF, TNFRSF1A, TP53BP2, TP73, VAV1, WNT10A, WNT10B, WNT16, WNT3A, WNT6, WNT7A, WNT9A, YWHAG, YWHAH, YWHAQ, YWHAZ, ZBTB17

Column: 42003_2025_8727_MOESM3_ESM.xlsx-Hallmark_Curated_Gene-Unnamed_8
Genes (46): ADPGK, CCNA2, COX6A2, DHCR24, DNMT3A, EGFR, ENO1, ENO2, ENO3, FBP2, G6PD, GAPDH, GCK, GPI, GYS2, H6PD, HIF1A, HK2, HK3, HKDC1, LDHA, LDHB, MAP2K1, NFE2L2, NOTCH1, PDK1, PFKFB3, PFKP, PGAM1, PGAM2, PGAM4, PGK1, PGM1, PGM2, PHKG1, PRKAB2, PRKAG3, PRPS1, PRPS1L1, PYGL, RPE, RPIA, SLC16A3, TALDO1, TKT, TPI1

Column: 42003_2025_8727_MOESM3_ESM.xlsx-Hallmark_Curated_Gene-Unnamed_9
Genes (166): ABI1, ACTB, ACTN1, ACTN2, ACTN3, ACTN4, ACTR2, ACTR3, APC2, ARAP3, ARHGEF1, ARPC5, ARRB2, BDNF, BMP2, CAMK2G, CAPN2, CASP3, CASP8, CBL, CD44, CD47, CD80, CD86, CD99, CDC42, CDH15, CDK1, CFL1, CLDN10, CLDN15, CLDN16, CLDN17, CLDN18, CLDN20, CLDN6, CLDN9, CNR1, CNTNAP1, CRKL, CSF3R, CTNNA2, DIAPH1, DVL3, EFNA2, EFNB1, EGFR, ELMO1, EPHA2, EPHB2, EREG, FES, FLNA, FPR1, FPR2, FYN, FZD2, GAB2, GNA12, GNAI2, GNAI3, GNB1, GP5, GP9, GPC1, GPC2, HBEGF, HCK, HGF, HIF1A, HPSE, IBSP, ICAM1, IL1A, INS, ITGA2B, ITGA4, ITGA5, ITGAE, ITGAM, ITGB2, KSR1, LAMB3, LAMC3, LCP2, LIMK1, MAP2K1, MAP2K3, MAP3K12, MAP3K7, MAP3K8, MAP4K1, MAP4K2, MAP4K4, MAPK12, MAPK14, MAPK7, MAPK8IP3, MAPRE1, MDK, MSN, MYH2, MYL11, NCK1, NLGN3, NODAL, NOG, NRAS, NTRK1, OMG, P2RY1, PAK1, PAK2, PARVG, PFN1, PIK3CA, PIK3CD, PIK3CG, PIP5K1A, PLAU, PLAUR, PLCB2, PLCB3, PLD1, PLXND1, PPARD, PPP3R1, PRKCA, PRKCG, PRKCQ, PVR, RAC1, RAC2, RALA, RAP1B, RDX, RIN1, SELPLG, SHC1, SHC3, SIGLEC1, SIPA1, SMAD3, SNAI1, SNAI2, SPHK1, SPP1, TGFB1, TGFBR1, THBS3, TLR2, TNF, TNFRSF1A, TRIP6, VAV1, WAS, WASF1, WASF2, WNT10A, WNT10B, WNT16, WNT3A, WNT6, WNT7A, WNT9A, ZYX
